Source: Rummagene, which extracts columns of genes from supplementary tables. Genes are given as human symbols even where the study used another organism, and not in the table's order.

Genes (1257): A2ML1 AADAC ABCB10 ABCC10 ABI2 ACOT12 ACOXL ACP7 ACSBG2 ACSM2A ACSM2B ACSM5 ACTL7A ACTL7B ACTR2 ACVR1B ADAD1 ADAD2 ADAM22 ADGRE1 ADGRE2 ADGRG3 ADH1A ADH1B ADH1C ADH4 ADH6 ADNP AFM AGAP6 AGMO AGXT AKAP4 AKAP8 AKR1B15 AKR1C4 AKR1C8 ALAS2 ALDH8A1 ALG13 ALG9 ALOX5AP ALPP AMHR2 ANG ANGPTL3 ANHX ANKIB1 ANKRD17 ANKRD31 ANKRD36C ANKRD7 ANKS6 ANO8 ANXA10 AOX1 AP1G1 AP3M1 APOA4 APOA5 APOH APPBP2 ARFGEF3 ARGLU1 ARHGAP19 ARHGEF7 ARID4B ARIH1 ARL10 ARMC1 ART4 ASNSD1 ASTL ASZ1 ATF2 ATF6B ATF7IP ATM ATP13A2 ATP2C1 ATP6V0D2 ATP6V1B1 ATP6V1G2 ATP6V1G3 ATRX ATXN2L ATXN7L3B AWAT2 AXDND1 AZGP1 AZI2 AZIN1 BARD1 BATF BAZ1B BCL2A1 BCL9 BEND2 BEND3 BHMT2 BIRC3 BIRC7 BLNK BLOC1S6 BMP10 BOD1L2 BOLL BPTF BRCA1 BRCC3 BRD10 BRDT BRSK1 BTBD18 BTG4 BTK BUB3 C10orf62 C10orf90 C11orf65 C13orf42 C14orf39 C16orf82 C18orf63 C19orf84 C19orf85 C1R C1S C1orf141 C1orf146 C1orf167 C2CD5 C3orf22 C4orf50 C5orf47 C6 C6orf62 C9 C9orf43 CA4 CABS1 CALCA CALML3 CALN1 CALR3 CAMK4 CAMKK2 CAMSAP1 CAMSAP2 CAND1 CAPRIN1 CAPZA3 CARNS1 CASK CBLL1 CBLN3 CBY2 CCDC138 CCDC172 CCDC42 CCDC54 CCDC70 CCDC73 CCDC77 CCDC83 CCL18 CCL20 CCL23 CCNB3 CCNI2 CCNL2 CD160 CD163 CD177 CD300E CD33 CDC42BPB CDH15 CDH18 CDH22 CDK13 CDK5RAP2 CDKAL1 CDX1 CEACAM20 CEACAM3 CEACAM4 CEP162 CEP164 CERCAM CES1 CETN1 CFHR4 CGB2 CGGBP1 CHADL CHD2 CHD6 CHD9 CHI3L2 CHTOP CIAO1 CKAP2 CLASP2 CLCA4 CLEC2B CLEC4C CLEC4D CLEC4E CLEC7A CLNK CMTM2 CMTM5 CNGB3 CNOT4 CNOT7 CNP CNTD1 COPG2 COPS7B CORIN COX7B2 COX8C COXFA4L3 CP CPB2 CPEB1 CR1L CREB1 CRISP2 CRK CRTAM CSNK1G1 CSNK1G3 CSNK2A1 CSRNP2 CST7 CT45A10 CT47B1 CT83 CTCFL CTSV CTTNBP2NL CUL2 CUL3 CXCL3 CXCL5 CXCR1 CXorf58 CYP2A6 CYP2A7 CYP2B6 CYP2C8 CYP2C9 CYP2D6 CYP2E1 CYP3A4 CYP3A43 CYP3A5 CYP4A22 CYP4F11 CYP4F2 CYP4F3 CYP7A1 DAZL DCAF17 DCAF4L1 DCAF4L2 DCAF8L2 DCSTAMP DCTD DCTN4 DCXR DDX4 DDX43 DDX53 DDX6 DEFA4 DGCR2 DHX35 DHX36 DHX38 DHX9 DIDO1 DIO1 DIS3 DMGDH DMRT1 DMRTB1 DMRTC2 DMTF1 DNAAF8 DNAH12 DNAH3 DND1 DOCK1 DOP1A DPEP3 DPPA3 DPPA5 DPYS DR1 DROSHA DSE DSG1 DYDC1 DYNAP DYNC1H1 DYNC1I2 DYRK1A EBI3 EHHADH EID3 EIF2B5 EIF4EBP2 ELAVL1 ELP1 ENTHD1 ENTR1 EPB42 EPC1 EPC2 ERCC3 ERCC4 ERCC6L2 ERICH6 ERMAP ERMN ERV3-1 ERVW-1 ESPL1 ESR2 ESX1 EVC2 EVI2A EVI2B EWSR1 EXD1 EXOC1 EXOSC10 EXPH5 EZHIP F11 F13B F7 F9 FA2H FABP12 FAHD2A FAM110C FAM120B FAM131C FAM135A FAM161A FAM168B FAM186B FAM217A FAM228A FAM53A FAM9A FAM9B FAM9C FANCA FAT2 FAXC FBP2 FBXO11 FBXO15 FBXO21 FBXO42 FBXO47 FBXW2 FCAMR FCAR FCER1G FCGR2A FCGR3B FECH FERRY3 FFAR2 FGR FKBP6 FLT3 FMO3 FMO5 FNBP4 FOLR3 FOXH1 FOXI1 FOXI3 FOXL2 FOXL2NB FOXR1 FTHL17 FTO FUBP1 FUT6 GABPB1 GABRA6 GALNT9 GAPDHS GATAD1 GBP7 GDPD4 GGPS1 GINS4 GIP GJA10 GJB7 GJC2 GK2 GLDN GNAT2 GNMT GON4L GPAT2 GPR107 GPR18 GPR62 GPRASP3 GPX5 GPX8 GRAMD1B GRAP2 GRIN2C GRIP1 GRM1 GRM4 GRPR GSK3B GTF2A1 GTSF1 GTSF1L GUCA2B GYPA GYPE GYS2 H1-6 H1-7 H2AC1 H2BC1 H3-4 H3C1 HABP2 HAPLN2 HAPSTR1 HARS2 HAT1 HAUS2 HAUS6 HDGFL1 HEMGN HEPACAM2 HERC5 HHAT HIGD2B HJV HK3 HMBS HMGB4 HMGCS2 HMGN4 HMGXB4 HNRNPDL HNRNPH3 HNRNPK HNRNPM HNRNPR HNRNPU HORMAD1 HORMAD2 HOXB13 HOXC13 HOXD8 HP HPD HSD11B2 HSD17B13 HSD17B6 HSF2BP HSF5 HSPB8 HYAL4 ICE1 ICE2 IDO2 IFNL2 IGBP1C IGFALS IGSF22 IHO1 IKBKB IKZF1 IL12B IL16 IL1R2 IL1RN IL23A IL27 IL2RA IL40 ILF3 INCA1 INHBC INS-IGF2 INSL6 IQSEC3 IRF4 ITGAM ITGAX ITGB6 JAKMIP1 JHY JMJD7-PLA2G4B KANTR KBTBD2 KCNA2 KCNC1 KCNK1 KCNQ2 KCNV2 KCTD19 KDM4A KHDC3L KIF1B KL KLHDC10 KLHL9 KLK11 KLKB1 KMT5B KPNA4 KPNA5 KRAS L1TD1 LATS1 LCA5L LCN2 LDHAL6A LDHAL6B LDHC LELP1 LEMD3 LGALS4 LHB LHPP LHX4 LILRA1 LILRA2 LILRA5 LILRB2 LILRB3 LINS1 LOXHD1 LRP12 LRRC24 LRRC37B LRRC40 LTF LUC7L3 LUZP4 LY6G5B LY6K LYPD4 LYRM2 LZTS3 M1AP MAEL MAG MAGEA10 MAGEB1 MAGEB10 MAGEB16 MAGEB2 MAGEB3 MAGEB6 MAGEC1 MAGEC2 MAJIN MAPK8IP2 MAPK9 MAPKAPK5 MARCHF6 MAT1A MATR3 MAU2 MBD1 MBL2 MBP MCCD1 MCM3AP MCMBP MCMDC2 MCPH1 MED13 MEGF11 MEI1 MEIOB MEIOC MEIOSIN METTL3 METTL6 MEX3C MFSD2B MIOX MIS18BP1 MLIP MMGT1 MMP1 MMP10 MOG MOGAT2 MORC1 MORF4L1 MOV10L1 MPC1L MPEG1 MRLN MS4A12 MS4A4A MS4A7 MSANTD4 MSH2 MSL1 MST1 MT1A MT1M MTCL1 MTERF4 MTMR9 MYCBP2 MYO1F N4BP1 NAA11 NAA16 NAA30 NAA40 NAMPT NANOG NAPB NAT8 NCBP2 NCF1 NCF2 NCF4 NEBL NEDD1 NEK1 NEUROG3 NF1 NFE2 NINJ2 NIPAL4 NKX6-2 NLRP11 NLRP14 NLRP4 NLRP7 NOBOX NOL4L NONO NPEPPS NPIPA1 NPM1 NR1I2 NR1I3 NRXN3 NSD1 NSF NT5C2 NUDT21 NUP107 NUP160 NUP205 NUP210L NUP50 NUTM1 NVL NYAP2 NYX OAZ3 ODF1 OLAH OLFM4 OOEP OPALIN OPN4 OR10G4 OR8G5 ORM1 ORM2 OSBP2 OTUD6A OVOL3 PADI4 PAFAH1B2 PAGE2 PAGE2B PAGE3 PAGE5 PAH PANX1 PAPOLG PAQR6 PARD6A PASD1 PATE2 PATZ1 PAX1 PAXBP1 PCDHGA7 PCED1B PCGF3 PCK2 PCNX4 PDCL2 PDZK1IP1 PGGHG PGK2 PGLYRP2 PGLYRP3 PGPEP1L PHAX PHC1 PHF14 PHF20 PHF6 PHF8 PI3 PIGG PIPOX PISD PIWIL1 PIWIL2 PIWIL3 PKIB PLA2G10 PLA2G2A PLAAT3 PLCG1 PLCH2 PLLP PLP1 PLPP2 PLRG1 PLXNA3 PMS2 PNLDC1 PNMA6E PNMA8C POFUT3 POGZ POLD3 POLN POLR2B POLR2D POLR2F POLR3E POLR3F PON1 PON3 POU5F1 PPHLN1 PPM1N PPP1R14A PPP2R5E PPP4R3B PRAME PRDM1 PRDM14 PRDM4 PRDM7 PRDM9 PRIM2 PRM1 PRM2 PRPF3 PRR15 PRR18 PRR20G PRR23A PRR23B PRR23E PRR3 PRRC2C PRSS21 PRSS41 PRSS48 PRUNE2 PSMA8 PSORS1C2 PTCHD1 PTGDS PUM1 PUM2 PXT1 PZP RAB10 RAB11A RAB37 RAB41 RAB6B RABEP1 RABGAP1 RAD1 RAD21L1 RAD51AP2 RAD9B RALA RALGAPB RASA1 RASGRF1 RBBP4 RBM12 RBM18 RBM39 RBM4 RBM41 RBM44 RBM46 RBM47 RBM5 RBMX RBMXL1 RBMXL2 RBMXL3 RBP4 RC3H2 RCHY1 RDH16 REC114 REDIC1 RETN REXO5 RFESD RFWD3 RHAG RHBDL2 RHCG RHD RIBC1 RIC8B RIMOC1 RIMS1 RLIM RMI1 RNASE7 RNF111 RNF113B RNF17 RNF20 RNF212B RORA RORB RPA4 RPP14 RPRD2 RRN3 RRP1B RSBN1L RSF1 RSKR RSPRY1 RTF1 RTL6 RUFY2 RXFP2 S100A12 S100A8 S100A9 S100P S1PR5 SAA1 SAA2 SAA4 SAGE1 SAXO3 SBF2 SCAF8 SCEL SCGB3A2 SCN1B SCN2A SCYL2 SEC31B SECTM1 SEPHS1 SERINC4 SERPINC1 SET SETD2 SETD4 SF3A3 SFPQ SFSWAP SFTPC SHCBP1L SHOC1 SHPRH SIAH3 SIGLEC12 SLC10A1 SLC10A2 SLC11A1 SLC12A3 SLC13A2 SLC17A4 SLC22A1 SLC22A10 SLC22A11 SLC22A12 SLC22A13 SLC22A16 SLC22A4 SLC22A6 SLC22A7 SLC22A8 SLC23A3 SLC25A31 SLC25A37 SLC25A47 SLC27A5 SLC2A2 SLC30A9 SLC34A1 SLC34A2 SLC35A5 SLC36A2 SLC37A3 SLC4A1 SLC4A9 SLC5A10 SLC5A11 SLC6A19 SLC7A13 SLC8A2 SLC9A6 SLCO1B1 SLCO6A1 SLFN12 SLFN14 SLPI SMARCA4 SMARCA5 SMC1B SMG7 SMURF2 SNAPC3 SON SOS1 SOS2 SOX30 SPACA1 SPATA22 SPATA31D1 SPATA31E1 SPATS2 SPDYA SPECC1L SPIN1 SPIN3 SPINK2 SPMAP2 SPMIP10 SPN SPO11 SPPL3 SPRR2E SPRR2F SPTA1 SPTBN4 SPZ1 SRD5A2 SRSF1 SRSF11 SS18 SSMEM1 SSTR3 SSX1 STAG3 STK10 STK31 STK4 STRA8 STRC STX1B STXBP5L SUGP2 SULT1C2 SULT2A1 SUPT16H SUV39H2 SYCE2 SYCE3 SYCN SYCP1 SYCP2 SYCP3 SYNCRIP SYNGR1 SYNRG SYT12 SYT15 SYT15B TAF1A TAF4 TAF8 TAL1 TAOK1 TAS1R1 TAS2R5 TASOR2 TBC1D32 TBCK TBPL2 TCERG1 TCF23 TCL1A TCL1B TCP11 TDO2 TDP1 TDRD1 TDRD12 TDRD5 TDRD9 TENT4A TENT5C TENT5D TERB1 TERB2 TEX101 TEX11 TEX12 TEX13D TEX14 TEX19 TEX30 TEX38 TFCP2 TFRC TGIF2LX THRSP THUMPD3 TIAM1 TICRR TIMELESS TLE6 TLE7 TLK2 TMC1 TMCO2 TMEM125 TMEM144 TMEM151A TMEM167A TMEM170B TMEM174 TMEM178A TMEM184C TMEM213 TMEM266 TMEM268 TMPRSS15 TNKS TNKS2 TNP1 TNP2 TOMM20L TOPAZ1 TOPBP1 TP53TG5 TPRG1 TRA2B TRAPPC11 TREM1 TREML2 TRIM10 TRIM33 TRIM58 TRIM60 TRIM72 TRIM75 TRIML2 TRMT13 TRPC4AP TRPM8 TSC2 TSPAN16 TSPAN32 TSPYL6 TSSK2 TTBK1 TTC21B TTC3 TTC36 TTI1 TTPA TUBA3C TUBA3D TUBB1 TUBB8 TUBB8B TUT4 UBAP1L UBE2J1 UBE2N UBE2R2 UBE3A UBN2 UBQLN1 UBQLN3 UBTD2 UBXN2B UBXN7 UGT1A4 UGT2B15 UGT2B17 UGT2B4 UHRF1 UMODL1 UNC80 UNK UPB1 UPK3B UPRT USH2A USP10 USP21 USP33 USP34 USP39 USP42 USP47 UTF1 UTY VCX VCX2 VCX3A VCX3B VDR VENTX VHL VKORC1L1 VPS13B VRTN VSX1 WDFY2 WDR19 WDR48 WDR5 WDR82 WNT6 WSCD2 XDH XK XRCC5 XRN2 ZAR1 ZAR1L ZBED8 ZBED8L ZBTB14 ZBTB35 ZC3H13 ZC3H7B ZCCHC14 ZCWPW1 ZFC3H1 ZFP30 ZFP62 ZFP82 ZFP90 ZFR ZFYVE26 ZG16B ZIK1 ZKSCAN5 ZMYM4 ZNF112 ZNF134 ZNF180 ZNF189 ZNF197 ZNF229 ZNF235 ZNF24 ZNF248 ZNF250 ZNF253 ZNF260 ZNF287 ZNF3 ZNF329 ZNF333 ZNF33A ZNF354C ZNF37A ZNF384 ZNF420 ZNF429 ZNF43 ZNF430 ZNF432 ZNF471 ZNF501 ZNF510 ZNF512 ZNF518B ZNF527 ZNF541 ZNF555 ZNF560 ZNF562 ZNF566 ZNF568 ZNF569 ZNF570 ZNF585A ZNF599 ZNF606 ZNF607 ZNF613 ZNF614 ZNF616 ZNF623 ZNF627 ZNF644 ZNF655 ZNF676 ZNF701 ZNF716 ZNF722 ZNF723 ZNF726 ZNF728 ZNF729 ZNF732 ZNF735 ZNF749 ZNF772 ZNF773 ZNF776 ZNF789 ZNF790 ZNF791 ZNF836 ZNF84 ZNF846 ZNF93 ZNF98 ZNRF4 ZP3 ZPBP2 ZRANB2 ZWILCH ZYG11A
Column: 13059_2022_2802_MOESM4_ESM.xlsx-Sheet1-Unnamed_1
Caption: 0.90, a total of 10,623 co-expression pairs were identified between 1268 coding genes and **4**  Additional file 4: Table S3. Co-expression pair between pseudogenes and coding genes

Paper: PMC9641868
